Paper: PMC9294844
Source: Rummagene, which extracts columns of genes from supplementary tables. Genes are given as human symbols even where the study used another organism, and not in the table's order.

Column: 12885_2022_9872_MOESM1_ESM.doc-0-gene2
Caption: was used to divide the patients with HCC into low-risk and high-risk groups (Figure S**3**)  Additional file 1: TableS1. Macrophage_M0 related genes using Pearson’sanalysis. Table S2. M0RGs associatedwith the prognosis of patients with HCC in TCGA datasets using univariate Coxanalysis. Table S3. M0RGs associatedwith the prognosis of patients with HCC in ICGC datasets using univariate Coxanalysis. Figure S1. M0 macrophages inHCC. Figure S2. The CNV and mutationstatus of 35 M0RGs. A, The CNV status of 35 M0RGs. B, The mutation status of 35M0RGs. Figure S3. The best cutoff value to distinguish the high-and low-risk groups. Figure S4. Prognostic model of the test (GSE14520) cohort. Riskscore of the high and low groups. Heatmap of the expression of 2 M0RGs.Survival analysis of the high and low groups. The AUC of the ROC. M0RGs: M0macrophages-related genes; AUC: Area under curve; ROC: Receiver operatingcharacteristic curve. Figure S5. Thesurvival analysis of OLA1 were analyzed using the X-Tile software. Figure S6. The survival analysis ofATIC were analyzed using the X-Tile software. Figure S7.C-index for discrimination. Figure S8. The HCC patients with highrisk also had poor prognosis of OS with different clinical characters. Figure S9. Construction of the nomogram in the ICGC dataset. Thenomogram to predict the 3-year survival risk of HCC patients. Figure S10. The expression andprognosis of M0RGs in HCC. A, The survival analysis of HCC with high/low ATICand OLA1 in TCGA. B, The survival analysis of HCC with high/low ATIC and OLA1in ICGC. C, ATIC and D, OLA1 expression in immune cells using tSNE cluster webtool. E, The protein levels of OLA1 in HCC using HPA dataset. Figure S11. Schematic depictingthe construction of an M0 macrophage-related prognostic model forhepatocellular carcinoma
Genes (89): CAPN10 TAGLN2 BRSK1 TRAF4 ANXA11 TMEM44 ARHGAP39 CSTB RCC2 RRP1 POP1 PPP1R14B CNOT11 ATIC NPM3 RPL17 UNC119 TTLL1 SAPCD2 ENAH RTN3 THOC5 EEF1E1 SNRPD1 VPS37C STX6 TMEM65 SYNGR2 NPAS2 MIF MEX3A SNU13 ZNF485 OLA1 P2RX4 DPAGT1 FHL3 YDJC STIP1 YWHAZ TMEM68 CEP164 ZNF239 SAMD1 TRMT2A MPZL1 AKAP8L HMGA1 IVD CFAP298 CAPG INTS8 GLRX3 SCRIB PES1 ADSL ACTG1 FAM89B ANKRD13D MMP9 EIF3D CYTH2 SGSM3 OTUB1 RANGAP1 TOP6BL PTTG1IP ZNF623 ITIH1 CHMP4C NCF2 ARHGEF2 NEURL3 TONSL PCBP4 SLC52A2 ZNF250 SPHK1 ZNF74 HMGXB3 PLPP2 HOMER3 LAPTM4B TRMU FAM241B SLC16A3 SOX4 E2F5 CCDC137

Column: 12885_2022_9872_MOESM1_ESM.doc-1-id
Genes (77): ENAH TMEM65 SGSM3 FAM89B SCRIB CCDC137 INTS8 ZNF239 LAPTM4B ATIC YWHAZ CYTH2 OLA1 RTN3 ACTG1 NCF2 POP1 CSTB ZNF74 THOC5 ZNF485 ZNF623 TRMU FHL3 CFAP298 NPAS2 DPAGT1 UNC119 STX6 YDJC PPP1R14B PCBP4 CEP164 ZNF250 PES1 CAPN10 E2F5 SOX4 VPS37C RPL17 FAM241B EEF1E1 TRMT2A STIP1 SAMD1 SNRPD1 AKAP8L EIF3D NEURL3 MEX3A IVD TMEM44 RANGAP1 SNU13 RCC2 ARHGEF2 TAGLN2 P2RX4 TONSL ITIH1 OTUB1 HOMER3 ANKRD13D SLC16A3 HMGXB3 SYNGR2 MPZL1 PLPP2 SLC52A2 HMGA1 ARHGAP39 ADSL CNOT11 SAPCD2 GLRX3 TTLL1 BRSK1

Column: 12885_2022_9872_MOESM1_ESM.doc-2-id
Genes (37): CCDC137 YWHAZ VPS37C OLA1 MPZL1 EEF1E1 RTN3 NPM3 TMEM44 YDJC RCC2 TRAF4 LAPTM4B RRP1 P2RX4 ACTG1 ATIC SYNGR2 INTS8 HMGA1 PES1 SCRIB TAGLN2 GLRX3 RPL17 STIP1 E2F5 MIF TONSL SNRPD1 SLC16A3 ADSL SAMD1 OTUB1 EIF3D TOP6BL PPP1R14B
